Source: Rummagene, which extracts columns of genes from supplementary tables. Genes are given as human symbols even where the study used another organism, and not in the table's order.

Genes (5): ACLY, ANGPTL3, APOB, MTTP, PCSK9
Column: jat-27-489.nxml--Target
Caption: **Table 2**  Effects of randomized controlled trials and Mendelian randomization study in PTV on LDL-C and on ASCVDTrial nameAPOBCETPNPC1L1PCSK9

Paper: PMC7355098
